Paper: PMC11489200
Source: Rummagene, which extracts columns of genes from supplementary tables. Genes are given as human symbols even where the study used another organism, and not in the table's order.

Column: 10620_2024_8570_MOESM1_ESM.xlsx-Sheet1-gene
Genes (1043): ABCC3, ACADVL, ACAT2, ACSS2, ACTB, ACTG1, ADAM15, ADIRF, ADK, ADM, AEN, AGR2, AIMP1, AKAP8L, AKR1B10, AKR7A3, AKT1S1, ALDH1A1, ALDH2, ALDH3A1, ALDOA, ALDOC, ANAPC10, ANAPC11, ANAPC16, ANKRD13C, ANP32B, ANXA1, ANXA10, ANXA13, ANXA2, ANXA3, ANXA4, ANXA5, AP2S1, APRT, AQP5, AREG, ARF4, ARG2, ARHGAP11A, ARID4B, ARL13B, ARL14EP, ARL4A, ARL6IP1, ARL6IP4, ARLN, ARPC3, ARRDC3, ARRDC4, ASF1A, ASF1B, ASPM, ATF1, ATF3, ATF4, ATG5, ATOSA, ATOX1, ATP1A1, ATP1B1, ATP5F1A, ATP5F1B, ATP5F1C, ATP5F1D, ATP5F1E, ATP5IF1, ATP5MC1, ATP5MC2, ATP5MC3, ATP5ME, ATP5MF, ATP5MG, ATP5MJ, ATP5MK, ATP5PD, ATP6V0B, ATP6V1C1, ATP6V1D, ATP6V1H, AVPI1, AZIN1, B2M, BACE2, BAMBI, BANF1, BAX, BAZ1A, BBC3, BBLN, BCAS2, BCL2L1, BCL2L11, BCL3, BCL7B, BCL7C, BHLHE40, BHLHE41, BIRC3, BLOC1S2, BNIP3, BNIP3L, BRD2, BRI3, BRI3BP, BRIX1, BTBD1, BTG1, BTG3, BUB3, BUD31, C12orf75, C19orf33, C19orf53, C1QBP, C1orf52, C21orf58, C3orf38, CA9, CACYBP, CALM2, CAPN12, CAPNS1, CAPZA2, CARHSP1, CAV1, CAV2, CBX3, CBX4, CCDC59, CCK, CCL20, CCN1, CCNA2, CCNB1, CCND1, CCNF, CCNG2, CCNH, CCNI, CCNL1, CCT2, CCT5, CCT8, CD164, CD24, CD44, CD59, CD63, CD70, CD83, CD9, CDA, CDC37L1, CDC42EP3, CDCA4, CDCA5, CDK7, CDKN1A, CDKN1B, CDKN2AIP, CDKN2B, CDKN2D, CDKN3, CEACAM19, CEBPB, CEBPD, CENPM, CENPN, CENPU, CENPW, CENPX, CES2, CFAP20, CFDP1, CFL1, CGGBP1, CGRRF1, CHCHD10, CHCHD2, CHCHD5, CHIC2, CHMP1B, CHMP2B, CIART, CIRSR, CISD3, CITED2, CLDN2, CLDN4, CLDN7, CLIC3, CLK1, CLK4, CLN5, CLU, COPE, COPS2, COPS9, COQ10B, COQ6, COX17, COX4I1, COX6A1, COX7C, COX8A, COXFA4L2, CPEB2, CPEB4, CREB5, CREBRF, CSF1, CSNK2B, CSRNP1, CST3, CTDSPL, CTSD, CTSE, CXCL1, CXCL2, CXCL3, CXCL6, CXCL8, CXCR4, CYC1, CYCS, CYLD, CYP3A5, CYSTM1, DAD1, DARS1, DBP, DCBLD2, DCTN6, DDB2, DDIT3, DDIT4, DDX39A, DEK, DEPDC1, DHCR24, DHFR, DHX29, DHX9, DKK1, DMAC1, DNAJA1, DNAJA2, DNAJB2, DNAJB4, DNAJC25, DNAJC8, DNPH1, DNTTIP1, DNTTIP2, DPM1, DTYMK, DUSP8, DUT, DYNC2I2, DYNLL1, DYNLRB1, DZIP3, EAPP, EBP, EEF1A1, EEF1B2, EEF1D, EEF2, EFNB2, EGLN3, EGR1, EIF1, EIF1AX, EIF1B, EIF2S1, EIF3K, EIF4A2, EIF4A3, EIF4B, EIF4E, EIF4EBP1, EIF5, EIF5A, ELF1, ELF3, ELL2, ELOC, EMC9, EMP2, ENO1, ENY2, EPC1, EPCAM, ERBB3, EREG, ERG28, ERGIC3, ERH, ERO1A, ERRFI1, ESCO2, ESD, ETFB, EWSR1, EXOSC8, F3, FABP5, FADS2, FAM111A, FAM133B, FAM162A, FAM3D, FAS, FAU, FBL, FBXL3, FBXO5, FBXO8, FDPS, FGFR1OP2, FKBP1A, FKBP2, FKBP3, FKBP7, FLCN, FLNA, FOS, FOSB, FOXM1, FOXO3, FRG1, FRS2, FSTL3, FTH1, FTL, FXYD2, FXYD3, G0S2, GABARAPL2, GADD45A, GADD45B, GADD45G, GADD45GIP1, GAPDH, GEM, GGCT, GGNBP2, GIN1, GJB1, GLS, GMDS, GORAB, GOSR1, GPBP1, GPI, GPX2, GPX4, GRINA, GRN, GSKIP, GSN, GSTM3, GSTM4, GSTO1, GSTP1, GTF2B, GTF2H1, GTF3A, GZF1, H1-1, H1-10, H1-2, H2AC11, H2AC20, H2AC25, H2AC6, H2AC8, H2AJ, H2AX, H2AZ1, H2AZ2, H2BC11, H2BC15, H2BC21, H2BC5, H3-3B, H3C10, H4C3, H4C8, HACD3, HBEGF, HBP1, HCCS, HDGF, HDIP1, HELQ, HERPUD1, HES1, HIGD2A, HIKESHI, HINT1, HIVEP2, HLA-A, HLA-B, HMGA1, HMGB1, HMGB3, HMGN1, HMGN2, HMGN3, HNRNPA1, HNRNPA2B1, HNRNPA3, HNRNPAB, HNRNPC, HNRNPDL, HNRNPH1, HNRNPH2, HNRNPH3, HSD17B11, HSP90AA1, HSP90AB1, HSP90B1, HSPA1A, HSPA4L, HSPB1, HSPE1, HSPG2, ICAM1, ID1, IER2, IER3, IER5, IFRD1, IFT25, IFT52, IL18, IL32, IL6ST, ILF2, ING3, INTS12, IQGAP3, IRF1, IRF7, IRS2, ITGB1, ITGB1BP1, ITM2B, JMJD6, JPT1, JUN, JUNB, JUND, KAT5, KCNE3, KDELR1, KDM6A, KLF10, KLF11, KLF6, KMT5B, KNSTRN, KPNA2, KRT10, KRT17, KRT18, KRT19, KRT6A, KRT7, KRT8, KYNU, LAD1, LAMTOR3, LAMTOR4, LASP1, LDHA, LDHB, LGALS3, LGALS4, LNX1, LOXL4, LRRFIP2, LSM14A, LSM3, LSM4, LSM5, LSMEM1, LSS, LTAP1, LY6E, LYZ, MAD2L1, MAFF, MAGOH, MAL2, MANF, MAP1LC3A, MAP1LC3B, MAP2K2, MAP2K3, MARCKSL1, MAZ, MCL1, MCM7, MDH1, MED19, MED21, METTL23, METTL26, MFAP1, MGST1, MGST2, MGST3, MICOS10, MICOS13, MIF, MINDY2, MITF, MMADHC, MMP1, MOB4, MPST, MRPL12, MRPL13, MRPL17, MRPL20, MRPL22, MRPL27, MRPL33, MRPL44, MRPL47, MRPL50, MRPL51, MRPL52, MRPL57, MRPS12, MRPS18C, MRPS26, MRPS31, MRRF, MSANTD3, MSI2, MSLN, MT2A, MUC5B, MUC6, MXD1, MYBL2, MYDGF, MYL12A, MYL12B, MYL6, MYLIP, MYOF, MZT1, MZT2A, MZT2B, NAA38, NAMPT, NANS, NAP1L1, NBPF19, NDRG1, NDRG2, NDUFA12, NDUFA13, NDUFAF8, NDUFB1, NDUFB3, NDUFB4, NDUFB5, NDUFB6, NDUFB7, NDUFB8, NDUFB9, NDUFC2, NDUFS5, NDUFS6, NECAP2, NEDD4L, NEDD8, NENF, NEURL3, NFIC, NFKB2, NFKBIA, NFKBIB, NFKBIE, NFKBIZ, NFU1, NFYB, NFYC, NGLY1, NHP2, NICOL1, NINJ1, NMD3, NME1, NOAZFP, NOP10, NOP56, NOP58, NOSIP, NPDC1, NPM1, NQO1, NR1D1, NR1D2, NR4A1, NRBF2, NTN4, NUCKS1, NUDC, NUDT5, NUFIP1, NXF1, OAZ1, OCIAD2, ODAM, ODC1, OGA, OLA1, ONECUT3, OPTN, OR2B6, ORC4, OSER1, OSGIN2, P4HA1, P4HB, PA2G4, PAFAH1B1, PAM, PARK7, PBK, PCBD1, PCLAF, PDIA4, PDIA6, PDRG1, PEBP1, PELI1, PER1, PFDN2, PFKFB3, PFN1, PGAM1, PGC, PGF, PGK1, PHACTR3, PHB1, PHGR1, PHLDA1, PHLDA2, PHLDA3, PIGA, PIGR, PIM1, PIM3, PIMREG, PITHD1, PKM, PKMYT1, PLAAT3, PLD6, PLEKHF2, PLEKHJ1, PLK1, PLK2, PLP2, PLPP2, PMAIP1, PMEPA1, PNPLA2, PNRC1, PNRC2, POLR1H, POLR2F, POLR2G, POLR2K, POLR2L, POMP, PON2, PPA2, PPDPF, PPIA, PPIB, PPIC, PPIE, PPIG, PPIH, PPIL4, PPM1D, PPP1R14B, PPP1R15A, PPP1R2, PPP1R3C, PPP2CA, PPP2R2A, PPP2R3C, PPP4R2, PPP4R3A, PPP6C, PRC1, PRDX1, PRDX2, PRDX4, PRELID1, PRKAB1, PRMT1, PRPF38B, PRR14, PRSS22, PSAP, PSMA2, PSMA3, PSMA4, PSMA5, PSMB1, PSMB2, PSMB3, PSMB6, PSMC3, PSMC6, PSMD14, PSMD6, PSME2, PSPC1, PTGES3, PTMA, PTMS, PTP4A1, PTTG1, QKI, QSOX1, RAB10, RAB21, RAB3B, RAB5A, RAB7A, RAB9A, RABAC1, RACK1, RAE1, RAMAC, RAN, RANBP1, RARA, RASEF, RASSF7, RBM18, RBM39, RBM42, RBM48, RBM7, RBM8A, RBX1, RCHY1, RCOR3, RDX, REG4, REL, RELB, RGS2, RHEB, RHOB, RHOV, RIOK1, RIOK2, RIOK3, RIPK2, RIT1, RLIG1, RNASEH2C, RNASET2, RND1, RND3, RNF114, RNF115, RNF139, RNF146, RNF43, RPA3, RPP38, RPRD2, RRAGC, RRBP1, RSRC2, RSRP1, RYBP, S100A10, S100A11, S100A14, S100A16, S100A6, SAP18, SARNP, SAT1, SBDS, SCD, SCFD1, SCGB3A1, SDC4, SDCBP, SDF2L1, SEC61B, SEC62, SELENOH, SELENOK, SERF2, SERPINA1, SERTAD1, SF3B1, SF3B6, SFPQ, SFTA2, SH3BGRL3, SIRT1, SIVA1, SIX4, SKA2, SKIL, SKP1, SLC12A2, SLC16A3, SLC25A25, SLC25A39, SLC25A5, SLC25A6, SLC2A1, SLC2A3, SLC31A2, SLC3A2, SLC44A4, SLC67A1, SLC7A7, SLIRP, SLU7, SMIM24, SMNDC1, SNAP25, SNAPC1, SNRPB, SNRPB2, SNRPC, SNRPD1, SNRPD2, SNRPD3, SNRPE, SNRPF, SNRPG, SNW1, SNX2, SOX4, SPAG9, SPC25, SPCS2, SPINK4, SPINT2, SQSTM1, SREK1, SREK1IP1, SRSF10, SRSF11, SRSF2, SRSF3, SRSF7, SSB, SSBP1, SSR2, SSR3, SSR4, STAP2, STK17A, STMN1, STOM, STUB1, SUGT1, SUMO2, SUPT4H1, SUPV3L1, SYF2, SYNE1, SYS1, TAF1D, TAF7, TALDO1, TANK, TBC1D15, TBPL1, TCF19, TCN1, TECR, TEF, TERF2IP, TESC, TFDP1, TFF1, TFF2, TFF3, TFG, THAP1, THUMPD2, TIAL1, TIFA, TIMM10, TIMM13, TIMM8B, TIMP1, TIMP2, TIPARP, TK1, TKT, TLE5, TM4SF1, TM9SF3, TMA7, TMBIM6, TMC5, TMCC1, TMED2, TMED3, TMEM106C, TMEM141, TMEM147, TMEM14C, TMEM160, TMEM258, TMEM54, TMEM59, TMEM70, TMEM80, TMSB10, TMSB4X, TNFAIP3, TNFRSF10B, TNFRSF12A, TNIP1, TNS4, TOMM34, TOMM7, TPI1, TPM4, TPT1, TRA2B, TRAFD1, TRAM1, TRAPPC1, TRAPPC2B, TRIAP1, TRIM29, TRIR, TRMT112, TROAP, TSC22D1, TSG101, TSPAN8, TSPO, TST, TUBA1B, TUBA1C, TUBA4A, TUBB, TUBB2A, TUFT1, TXN, TXNDC17, TXNIP, TXNL1, UBA52, UBAP1, UBB, UBC, UBE2A, UBE2B, UBE2D3, UBE2L3, UBE2T, UBE2W, UBR4, UGT2B15, UPP1, UQCC2, UQCR10, UQCRC1, UQCRFS1, UQCRH, UQCRQ, USP39, VAPA, VEZF1, VEZT, VMP1, VPS26A, VPS29, VRK2, VSIG1, WASHC1, WDR33, WDR47, WDR54, WTAP, XBP1, XRCC6, YAF2, YBX1, YPEL5, YTHDC1, YTHDF3, YWHAE, YWHAH, YY1AP1, ZBTB1, ZBTB10, ZBTB2, ZC3H12A, ZC3H6, ZC3HC1, ZDHHC12, ZFAND2A, ZFAND5, ZFAND6, ZFP36, ZFP36L1, ZKSCAN1, ZMYM5, ZNF140, ZNF274, ZNF296, ZNF44, ZNF442, ZNF532, ZNF57, ZNF622, ZNF627, ZNF670, ZNF844, ZSWIM6, ZWINT

Column: 10620_2024_8570_MOESM2_ESM.xlsx-Sheet1-gene
Genes (125): ADRA2A, AGR2, AKR1C1, AQP5, AREG, ARRDC4, B4GALT1, BHLHE40, BIRC3, BMP4, CALD1, CAPG, CCK, CCL20, CCN2, CD109, CD24, CD55, CDKN1A, CES2, CKB, CLIC3, CTSE, CXCL1, CXCL2, CXCL3, CXCL8, CYBA, DDIT4, DDX3X, DKK1, ECM1, EGR1, EIF1AX, EMP1, FOS, FOSB, FSTL3, GADD45A, GADD45B, GLRX, GLUL, GSN, HES4, HSD17B11, HSPG2, ID1, ID2, ID3, IFI6, IFITM2, IGFBP1, IL32, ISG20, ITM2C, JUND, KLF10, KLF4, KLF6, KLK6, KLK7, KRT13, KRT18, KRT19, KRT6A, KRT6B, KRT8, LAMB3, LEPROT, LGALS2, LOXL4, LY6E, LYPD6B, MDM2, MKNK2, MMP1, MMP7, MRPL21, MSMB, MT1E, MUC5AC, MUC6, MUCL3, MYADM, NFKBIA, NFKBIZ, NR1D1, NUDT4, PEG10, PGC, PHGR1, PLAAT3, PPP1CB, PPP1R15A, PRSS3, PSCA, PYCR1, PYGL, RAMP1, REG4, RHOBTB3, RNASE1, RND3, S100P, SCGB3A1, SDC4, SGMS2, SLC12A2, SPP1, SYT8, TCN1, TFF2, TFF3, TM4SF1, TM7SF3, TMC5, TMEM141, TNFSF15, TSC22D3, UGT2A3, UGT2B15, ZFAND2A, ZFP36, ZMAT3, ZNF593

Column: 10620_2024_8570_MOESM3_ESM.xlsx-Cluster_0-gene
Genes (151): AGR2, AKR1B10, AKR1C3, AKR7A3, ALDH1A1, ALDH3A1, ANKRD37, AP2B1, AQP5, AREG, ARLN, ARRDC4, ARSD, ASS1, ATF3, ATP10A, AXL, BEX3, BHLHE40, BNIP3, BNIP3L, CCK, CCT8, CD109, CDA, CDKN1A, CEACAM6, CENPN, CHCHD10, CKB, CLDN10, CLDN4, CSTB, CYBA, CYSTM1, DCDC2, DDIT3, DDX3X, DEFB1, DEGS2, DYNC1I2, EIF1AX, ELF3, F3, FAM234A, FNIP1, FXYD3, FXYD5, GCHFR, GJA1, GLB1L2, GLRX, GOLM1, GSTM3, GSTM4, GTF2A2, HERPUD1, HES1, HES4, HLA-A, HLA-C, HOXB3, HSD17B11, HSPA1A, HSPA1B, ID2, ID3, IFITM2, IGFBP1, IGFBP3, ITGB1, KDM5C, KLF10, KLK6, KRT18, KRT19, KRT7, KRT8, LDHA, LEPROT, LGALS1, LGALS3, LGALS4, LOXL4, LY6E, LYPD6B, MALL, METRN, MKNK2, MMP1, MMP15, MRPL21, MT1E, MT1G, MT2A, MUC5B, MUC6, MVD, MVP, MXRA7, NDRG1, NICOL1, NR2F1, NT5C3B, NT5E, NXN, P4HB, PDZK1IP1, PEG10, PF4, PGK1, PHGR1, PHLDA1, PLAAT3, PMEPA1, PNPLA4, PPIB, PPP3CA, PRKCA, PSCA, PXDN, PYCR1, PYGL, RBP1, RHOB, RNASET2, RNF11, S100A14, S100P, SLC7A5, SLC7A7, SMC1A, SMIM22, SPINK4, STMP1, SVIP, SYAP1, TALDO1, TFF2, TKT, TM7SF3, TNFSF15, TSC22D1, TST, TUBA1B, UBE2E3, VARS1, VSTM2L, WDR18, ZFAND2A, ZNF593

Column: 10620_2024_8570_MOESM3_ESM.xlsx-Cluster_1-gene
Genes (8): CYBA, IFITM2, IGFBP1, KRABD1, MMP1, MT1E, PYGL, SPP1

Column: 10620_2024_8570_MOESM3_ESM.xlsx-Cluster_2-gene
Genes (38): ADRA2A, ANPEP, CA9, CALD1, CES2, CRYBB2, ECM1, ELP5, FSTL3, GADD45B, HSD17B11, ID3, IFI27, IFI27L2, IFI6, IGFBP4, IL32, KRT13, LGALS2, LYPD6B, MSLN, MSMB, MUC5AC, MUC6, MUCL3, NR1D1, PGC, PRSS23, PYGL, PYROXD2, RAMP1, RNASE1, SPINK4, ST6GALNAC1, SYT8, TNNI2, UGT2A3, ZNF703

Column: 10620_2024_8570_MOESM3_ESM.xlsx-Cluster_3-gene
Genes (41): ADRA2A, ANPEP, BIRC3, CA9, CCK, CCL20, CCN2, CDHR5, CES2, CXCL16, CXCL2, CYBA, ECM1, ELP5, FCGRT, GADD45B, HSD17B11, IFI27, IFI27L2, IFI6, IGFBP1, IGFBP2, IGFBP4, IL32, KLF10, MME, MSMB, MUC5AC, MUC6, MUCL3, NFKBIA, NR1D1, PSCA, PYGL, RAMP1, REG4, RNASE1, S100P, SCGB3A1, TNFAIP3, UGT2A3

Column: 10620_2024_8570_MOESM3_ESM.xlsx-Cluster_4-gene
Genes (11): CCK, CKB, CYBA, IFITM2, IL32, MUC6, PHGR1, PPBP, PYGL, SLC6A14, TFF2

Column: 10620_2024_8570_MOESM3_ESM.xlsx-Cluster_5-gene
Genes (60): ASPM, AXL, CDKN1A, CENPU, CEP55, CLDN2, DDIT4, DEFB1, DEPDC1, DNAJA1, DUSP6, ELP5, EMP1, GADD45A, GSTM4, HES4, HLA-A, HLA-C, HSD17B11, ID1, ID3, IFITM2, IGFBP1, KIF20A, KIFC3, KLF4, KLF6, KPNA2, LIF, LOXL4, MASTL, MMP15, MUC5AC, MUC6, MYC, NQO2, PEG10, PLAAT3, PLK1, PLLP, POMC, PPP1R15A, PRSS3, PXDN, RAB34, RACGAP1, RFWD3, RNF43, RPP25, SDCCAG8, SGO1, SLC7A5, SLC7A7, SPC25, SPINK4, TFF1, TFF2, TFF3, TSC22D3, ZFAND2A

Column: 10620_2024_8570_MOESM3_ESM.xlsx-Cluster_6-gene
Genes (14): BNIP3, CYBA, GSTM4, ID3, IFITM2, IGFBP1, KLK6, KRABD1, MMP1, MT1E, MUC6, PHGR1, PYGL, SPP1

Column: 10620_2024_8570_MOESM3_ESM.xlsx-Cluster_7-gene
Genes (16): ANKRD37, CYBA, DDIT4, HSD17B11, ID1, ID3, IFITM2, IGFBP1, KLK6, LOXL4, MT1E, MUC6, NFKBIA, PYCR1, TFF2, WEE1

Column: 10620_2024_8570_MOESM3_ESM.xlsx-Cluster_8-gene
Genes (151): ABR, ACAT2, ACSS2, AEN, AGR3, AKR7A3, AQP3, ARHGEF35, ATF3, ATF7IP2, B3GNT3, B4GALT1, BBC3, C5orf15, CAV1, CD82, CDK2AP1, CDKN1A, CEP57, CLDN10, CLDN4, CLIC3, CLK1, COMTD1, CSRNP1, CTSE, CXCL2, CXCL3, DDIT4, DDX3X, DEFB1, EFNA1, EGLN3, EGR1, ELF3, ELP5, EMP1, EPHA4, EPHB3, EREG, FAM3B, FAM89B, FOS, FOSB, FXYD5, GADD45A, GADD45B, GDF15, GPS1, GSTM3, HES1, HES4, HILPDA, HLA-C, HSD17B11, HSPA1A, HYOU1, ID1, ID3, IER2, IER5, IGFBP1, IGFBP4, INPP5D, INTS6, ITPKC, JUN, JUND, KCNK1, KDM6B, KLF10, KLF4, KLF6, KRT23, KRT6A, KRT6B, LIPH, LMTK3, LOXL4, LURAP1L, MDM2, METRN, MICAL2, MMP7, MSI2, MSLN, MUC13, MUC5AC, MUC6, MUCL3, MYLIP, NAB1, NEDD9, NFKBIA, NFKBIZ, NR4A1, NR4A2, PCF11, PDLIM4, PELI1, PIGT, PITX1, PMAIP1, PPP1R15A, PROM2, PRSS3, PXDN, RAB11FIP1, RAB34, RAB5A, RABGAP1, RASEF, RC3H1, RGCC, RHOB, RHOV, RND3, RSRP1, SCGB3A1, SDC4, SDCCAG8, SERTAD3, SLC16A5, SLC26A9, SLC2A3, SLC35E2B, SLC7A7, SMOC1, TCN1, TENT5A, TFF2, TIPARP, TMEM213, TMEM41A, TMPRSS3, TNFRSF10B, TNFSF15, TOB1, TP53INP1, TPBG, TPM2, TRIB1, TRIM54, TSC22D3, TSPAN6, UCP2, YAF2, YPEL5, ZFAND2A, ZMAT3, ZNF395

Column: 10620_2024_8570_MOESM3_ESM.xlsx-Cluster_9-gene
Genes (33): AKR1C1, CDKN1A, CENPU, CYBA, FAM111A, FOSB, GLRX, GLUL, HES4, HSD17B11, IFITM2, IL32, ISG20, KLF6, KRABD1, LGALS2, LOXL4, LYPD6B, MMP1, MSMB, MUC5AC, MUC6, MUCL3, NNMT, PYGL, REC8, RIMKLB, S100P, SPDEF, SPP1, TFF2, TFF3, UGT2A3

Column: 10620_2024_8570_MOESM3_ESM.xlsx-Cluster_10-gene
Genes (40): AKR1B10, AKR7A3, ALDH3A1, ANKRD37, ASS1, CCK, CD99, CLDN10, COX7A1, COXFA4L2, CYSTM1, DEFB1, FXYD5, GAMT, GOLM1, HLA-A, HLA-B, HOXB2, HOXB3, HOXB4, HOXB6, HOXB7, IGFBP4, LGALS2, LYPD2, MALL, MUC6, NR2F1, PAM, PGC, PKIB, PLLP, PRSS3, RAB34, SELENOM, SIRAL2, SPINK4, TCN1, TRIP6, UCP2

Column: 10620_2024_8570_MOESM3_ESM.xlsx-Cluster_11-gene
Genes (27): AFMID, AKR1C1, CEMIP, CKAP4, CKB, CYBA, GLRX, HSPA1B, IFITM2, KLK6, LGALS4, LIPH, LOXL4, MMP1, MSLN, MT1E, MUC5B, MUC6, NNMT, PHGR1, PSCA, PYGL, S100P, SLC44A4, SLC6A14, SPP1, VSTM2L

Column: 10620_2024_8570_MOESM3_ESM.xlsx-Cluster_12-gene
Genes (391): ABCB1, ACTMAP, ADAM15, ADK, AK4, AK6, AKR1B1, AKT1, ALDH2, ALS2CL, ANKRD1, ANO5, ANPEP, AP1AR, AP1S3, AP3M1, APC, ARFGEF3, ARG2, ARHGEF1, ARL14EP, ARL17A, ARL4C, ARL6IP6, ARRDC3, ARSD, ARSL, ASB1, ASB4, ATF2, ATP11B, ATP6V1C1, BAD, BAIAP2, BCOR, BIRC6, BRD8, BUD23, C1orf50, C5orf34, CAB39, CALD1, CAPG, CAPN12, CAPRIN2, CAVIN1, CBLL1, CBR4, CCDC167, CCDC47, CCDC88A, CCNT2, CCNYL1, CCSER2, CD70, CD74, CDC27, CEBPD, CEP290, CEP350, CFLAR, CILK1, CKB, CKMT1B, CLCN7, CLDND1, CLIC3, CLSTN1, COASY, COL4A2, COMMD5, COMTD1, COX7A1, CREB3L1, CREB5, CREBBP, CRLS1, CRY1, CSRP1, CSTF3, CUEDC2, CUTC, CWF19L1, CXCL3, DCDC2, DCTD, DDX24, DDX3X, DEFB1, DEMA1, DHRS1, DHRS3, DIAPH3, DMAP1, DNAAF2, DNAJC12, DNASE1, DPCD, DPH5, DYNC1I2, DYRK1A, E2F4, E2F6, EBPL, EIF4G3, ELK4, EPHB3, EPHB4, EPHB6, ERAL1, ERBB3, ERCC6L2, ESYT2, ETV1, EXOC7, F5, FAIM2, FAM3D, FAM53C, FBXO28, FDXR, FER, FGFBP1, FHIP1B, FLRT3, FOSL1, FRMD3, FTSJ3, FUCA2, FXR2, FZD3, G0S2, GALNT7, GCC1, GDAP1, GDF15, GINM1, GIT2, GJA1, GLE1, GNL1, GORASP2, GPAT4, GPATCH2L, GPSM2, GRAMD1B, GRHPR, GSTM4, GTF2E1, H3C10, H4C5, HCCS, HCFC2, HLA-C, HSD17B8, ID4, IFI27, IL18, IMPA2, INA, ISCA2, ISG15, ISG20, KCNK5, KCTD1, KLF2, KLHL18, KPNA6, KRT16, KRT17, KRT6A, LACTB2, LAMC1, LFNG, LGALSL, LHPP, LMTK3, LOXL4, LRCH4, MAGED2, MAGEF1, MAN1A2, MBIP, MBNL1, MBTPS1, MDC1, METTL23, MMD, MMP1, MMP15, MROH1, MRPL10, MRPS10, MRPS5, MRRF, MT1G, MTAP, MTMR14, MTMR3, MTRF1L, MTX2, MUC5AC, MUC6, MVP, NAA35, NANS, NAPA, NBEAL1, NBPF19, NEXN, NFIC, NGFR, NMT2, NOP2, NOPCHAP1, NT5C3B, NTAQ1, NUDT16, NUDT21, NUMB, NUP214, ODF2, OGFOD2, OTUB1, P3H1, P4HA2, PCSK1N, PCYT1A, PDLIM2, PGF, PGPEP1, PHF23, PIMREG, PITPNA, PLAA, PLAU, PLCD3, PLEKHA5, PLEKHA8, PNPLA4, POLR1H, POLR2M, POR, PPP1R1C, PPP1R26, PPP1R3C, PRICKLE1, PRR15L, PRXL2A, PSCA, PSMC1, PSMD3, PTGES, PTPN2, PTPRF, PTRH1, QPRT, RAB2B, RABEP1, RALGAPA2, RAP2C, RB1, RBM14, RBM7, RC3H2, REG4, RHBDD2, RING1, RLF, RNASE1, RND3, RNF168, ROGDI, RPIA, RRP12, S100P, S100PBP, SAMTOR, SCAF1, SCAPER, SCNM1, SCYL3, SELENOM, SETBP1, SGF29, SH3BGRL2, SH3KBP1, SHLD3, SIRAL2, SLC16A1, SLC25A23, SLC25A4, SLC25A53, SLC35G2, SLC38A7, SLC5A6, SLC66A3, SMCO4, SOCS2, SPAG7, SPC25, SPINK1, SPINK5, SPPL2B, SRSF8, ST3GAL4, STC1, STX12, STX19, STYX, SUN2, SYNE1, SYT8, TARS3, TBC1D22B, TBC1D8, TCTN3, TFAM, TFF2, TGFB1, TMED7, TMEM243, TMEM63B, TMEM64, TMEM70, TMEM79, TMX4, TNFRSF1A, TNFSF15, TNIK, TNKS, TNS3, TOPORS, TPBG, TRAPPC6B, TRIM33, TRIM44, TRIP4, TRPC1, TRPM7, TSEN15, TSLIG3B, TSPAN1, TST, TTC39A, TXLNG, U2AF1, UBA3, UBE2E1, UBE2I, UBE3B, UBE4A, UBTF, UCKL1, UGGT1, UGT2B7, UNC119B, VBP1, VMA12, VNN1, WDCP, WDR43, WDR59, WWC2, XPA, YDJC, ZBTB1, ZBTB20, ZBTB35, ZBTB43, ZC3H18, ZC3HC1, ZDHHC17, ZDHHC4, ZFHX3, ZMYM2, ZNF101, ZNF19, ZNF22, ZNF281, ZNF35, ZNF431, ZNF502, ZNF627, ZNF649, ZNF682, ZNF684, ZNF791, ZNF844, ZNG1B, ZNG1E

Column: 10620_2024_8570_MOESM4_ESM.docx-2-Primers
Genes (5): CFTR, HMBS, KRT19, KRT7, SOX9
